Paper: PMC12679815
Gene lists read by software from the paper's tables and supplementary files (Rummagene). Names were converted to human gene symbols, whatever the organism studied; row order is not kept.

Column: Supplementary_Data2.pdf-0-Characteristics
Genes (15): TACC3 MYBL2 TWIST1 KIF20A NTN4 PGR BIRC5 TGFBI ORC1 CLSPN RBP1 CDC45 PITX1 CDC6 GTSE1

Column: Supplementary_Data2.pdf-1-GADD45G
Genes (13): NUAK2 SOX1 BUB1B TRPM8 TAGLN GRIK2 DUSP6 ESPL1 ATF3 RRM2 KCNJ12 CHAF1B WEE1

Column: Supplementary_Data2.pdf-2-Gene_name
Genes (9): GAPDH NTN4 RBP1 NUAK2 WEE1 GADD45G TWIST1 GRIK2 RRM2
